Paper: PMC10262520
Gene lists read by software from the paper's tables and supplementary files (Rummagene). Names were converted to human gene symbols, whatever the organism studied; row order is not kept.

Column: 12864_2023_Article_9421.nxml--Gene_Symbol; 12864_2023_Article_9421.pdf-2-Gene_Symbol
Caption: Fig. 4A. Next, we used the cytoHubba plug-in in Cytoscape to identify the top **1**  15 hub genes from the PPI networkFN1COL3A1COL1A2BGNTHBS2COL5A2COL4A1FBN1COL4A2SPARCCOL6A3COL12A1COL11A1THBS1TIMP1
Genes (15): COL12A1, FBN1, COL5A2, COL11A1, COL6A3, COL4A2, BGN, SPARC, THBS1, THBS2, COL4A1, FN1, COL3A1, COL1A2, TIMP1
